Source: Rummagene, which extracts columns of genes from supplementary tables. Genes are given as human symbols even where the study used another organism, and not in the table's order.

Genes (112): PTGER2, SH3BGRL3, TMOD3, CORO1A, TMEM43, CALCOCO2, KLF6, PPP1R15A, DRC8, FDFT1, MYADM, TMEM107, IQGAP1, CITED2, LGALS1, INTS6, MCL1, CRIP2, DYNLL1, VIM, REC8, TES, SFXN3, AHNAK, HMGN3, FHL1, PTPN6, GLRX, LAG3, SSBP2, TUBA1A, MAP1A, RGS1, AMD1, CAT, JUN, FERMT3, HSPA1A, MLLT11, IRF1, INKA1, TAGLN2, ATP2B1, PTMS, CD9, GLIPR2, PHYH, CASP3, HNRNPUL1, MTURN, KLF4, POU2F2, S100A10, RAP1B, NFKBIA, STMN1, PLP2, JKAMP, GLUL, MBOAT7, CXCL8, FOSB, IL1B, EMP3, ARMH1, ATP2C1, MSRB1, DUSP10, FOS, MPP1, DNAJA1, IP6K2, SOX4, ENO1, ANXA1, CPPED1, UCP2, TMT1A, TSPAN2, CAPN1, HSPA8, CAMK1D, GBP2, TM4SF1, ITM2C, SERPINB1, S100A11, DUSP6, IPO11, RGCC, PGM2L1, HPGD, RHOB, CD99, DUSP1, VWA5A, SNX2, FDX1, SQLE, CDK6, TAGAP, HADHB, MAP2K3, CRIP1, AP1S2, PBXIP1, MIDN, ZFP36, NEU1, FHL2, PRR7, LMNA
Column: EMS145429-supplement-Table_S4.xlsx-a_gene_sets-Unnamed_73
Caption: Library preparation and bioinformatics analysis are described in the supplemental methods and Tables S2-**4**

Genes (93): LMNA, GIMAP5, GIMAP2, VIM, RPS9, MCL1, YBX3, OPTN, ANKRD28, TNFSF10, ZFP36, AVP, ANXA1, TFPI, GLIPR1, KLF2, NRIP1, IFITM3, GIMAP6, MYADM, SOCS2, NPDC1, HLA-DPA1, LAPTM4B, GUCY1A1, HINT1, FHL1, HOPX, TSC22D3, CD44, CAVIN2, IDS, BAALC, TSPAN2, HEMGN, DPYSL3, CD52, AKR1C3, KLF6, C1QTNF4, JUN, SELL, CAST, MLLT3, DEPP1, EMP1, CRHBP, HLA-DPB1, RCSD1, S100A10, TUBA1A, DUSP6, RPS4X, CD9, MSRB3, BST2, ID1, CLEC9A, RAB27B, TAGLN2, RALA, DUSP1, CRIP2, RPL31, PTPRC, CALCOCO2, GATA3, GBP2, PBXIP1, PTMS, ATP2B1, PPP1R15A, FOS, TM4SF1, AHNAK, GIMAP1, NFKBIZ, RBPMS, SSBP2, GIMAP8, LAG3, EGR1, EGLN3, MDK, FOSB, PABPC1, CSF3R, ADGRG6, ERI2, GIMAP7, RACK1, NFKBIA, MBOAT7
Column: EMS145429-supplement-Table_S2.xlsx-a_10x_leiden_marker_genes_all-Cluster
Caption: Library preparation and bioinformatics analysis are described in the supplemental methods and **Tables S2**

Genes (88): CD37, EEF1D, ACTG1, TCF4, SH3BGRL3, CIRBP, BASP1, MEF2C, CD22, PRKCB, CYTH4, TYROBP, GPX1, SPINK2, MZB1, LAPTM5, AIF1, CYBA, JUND, IL3RA, LILRB2, TLE5, DNTT, PRSS3, PTPRCAP, HLA-DPA1, FCMR, RXFP1, LRRC26, HLA-DRB1, TNFRSF4, LTB, TNFAIP2, H3-3B, NKG7, RAB31, B2M, CTSD, MME, TMEM273, JAML, SPNS3, HOPX, GSTP1, S100Z, LSP1, JCHAIN, ACY3, LGMN, VSIR, SCN3A, COBLL1, PRSS1, CCR7, RABAC1, TXNIP, EVL, NPTX2, PACSIN1, ITGAL, CD34, DENND6B, ARPC3, TP53I11, H3-3A, ATP5F1E, VPREB1, TPT1, CXXC5, CD52, CLNK, HLA-DRA, ITM2C, CD99, EPHB6, CD74, GNAS, UBC, CARD19, KCNK17, HCST, LST1, TMSB4X, ATP6V1G1, HLA-DPB1, SLC2A5, CORO1A, HOXA9
Column: EMS145429-supplement-Table_S2.xlsx-a_10x_leiden_marker_genes_all-Unnamed_2
Caption: Library preparation and bioinformatics analysis are described in the supplemental methods and **Tables S2**

Genes (94): ICAM4, ADRA2A, TESPA1, DTD1, CD84, GMPR, MED12L, PHACTR4, ABCC5, MRPL52, HYAL3, CNRIP1, PSTPIP2, SLC39A3, CRYM, FHL2, CD63, IL1B, EIF2AK1, TPM1, COX6B1, EMID1, STAM, MARCKSL1, S100A4, RNF130, PLXDC2, PBX1, SVOPL, PRKAR2B, HPGDS, TIMP3, PDZD8, FBXO7, ARHGAP6, TIMP1, NTRK1, ABCC4, BMP2K, ITGAE, RAP1B, CYTL1, TFR2, GALNT1, TAL1, MPP1, PDCD4, TPSAB1, HACD1, MICAL2, ATP6V0A2, ITGA2B, AMHR2, FCER1A, IGSF10, STXBP5, PKIG, LAMTOR1, CTNNBL1, CPPED1, GPX1, ATP5MJ, FREM1, GATA2, DEPTOR, PLEK, STXBP6, LYL1, SOD2, RGS18, ST6GAL2, MINPP1, TUBA1C, HBD, PDLIM1, NAA38, DHRS9, FERMT3, ZMYND8, GAS2L1, CSF2RB, SERPINB1, AKAP19, SH3BGRL, NT5M, TLN1, MPIG6B, CPA3, S100A6, KLF1, GATA1, PGAP4, SLC40A1, DAD1
Column: EMS145429-supplement-Table_S2.xlsx-a_10x_leiden_marker_genes_all-Unnamed_3
Caption: Library preparation and bioinformatics analysis are described in the supplemental methods and **Tables S2**

Genes (92): SCN3A, CAPG, PNISR, RORC, GSTA4, IL7R, CCR7, CD74, LSAMP, JUND, UBC, BTG1, KCNK17, H3-3B, CIRBP, MME, TNFRSF4, ACY3, ITGA4, SPINK2, MAF, LTB, PTH1R, CCR9, RGS1, PRL, TMSB4X, FRMD4A, NPTX2, RAB31, ATP5F1E, CXXC5, TRIB2, NYNRIN, FOSB, CTSD, DYRK2, B2M, OSBPL3, PALLD, ITM2C, CLEC4A, MEF2A, CLNK, AIF1, CYBA, HLA-B, TNFRSF18, BASP1, FAT3, KLRB1, ITGAL, VPREB1, RUNX3, LCK, SRP14, ATP6V1G1, ARPC3, LY86, DNTT, TMSB10, RUNX2, TXNIP, PNRC1, FOS, CYTH4, CORO1A, LGMN, IRF8, MEF2C, TOX2, TSC22D1, SPECC1, ITGB7, DDX17, GNAS, DDX5, SOX4, KLF6, JCHAIN, TYROBP, LSP1, IER2, SATB1, NKG7, CYTIP, HOXA9, LST1, ARL4C, GSTP1, EVL, LCP1
Column: EMS145429-supplement-Table_S2.xlsx-a_10x_leiden_marker_genes_all-Unnamed_4
Caption: Library preparation and bioinformatics analysis are described in the supplemental methods and **Tables S2**

Genes (95): RPS18, SPP1, AVP, RPL10A, SWAP70, RPL15, GADD45A, PTPRC, NAMPT, RPS23, H2AC8, CIRBP, MT-ND2, SKAP1, LIMCH1, MAFF, RASSF6, RPL9, MYCT1, ID1, HLA-DRA, SLC2A3, RPL11, BST2, ALDH1A1, CLEC9A, RPS12, ITM2B, CRHBP, AFDN, HLA-DPA1, BEX1, H1-0, H1-2, ERI2, TPT1, RPL12, EIF3E, PHLDB2, RPS27A, PREX2, H2BC21, MMRN1, GASK1B, RPL30, RPL31, CD37, RPL34, RPS9, PTGS2, CLU, TCEAL2, FTL, IFITM3, RPL38, RPL32, KLF2, YBX3, FTH1, PCDH9, HLA-DPB1, HLA-E, EMCN, RPL21, NOP53, COMMD6, PCDH17, RPS6, RPL13, AREG, CD74, DEPP1, RPS4X, CEBPB, MLLT3, CDKN1A, MDK, RPL39, HINT1, CDADC1, SRGN, SELENOM, RPL26, RPL5, RPL35A, ARID5A, ADAMTS1, BIRC3, SOCS2, SELENOP, EIF1, FXYD5, SOCS3, CDH7, HLA-DQB1
Column: EMS145429-supplement-Table_S2.xlsx-a_10x_leiden_marker_genes_all-Unnamed_5
Caption: Library preparation and bioinformatics analysis are described in the supplemental methods and **Tables S2**

Genes (95): RPS20, PDE4B, ZFP36L2, RPL18A, RPL13A, GLIPR1, RPL39, RPS23, RPS19, HLA-DPB1, RPL13, HLA-DRB5, TPT1, NOP53, SOCS3, RPS25, GYPC, PRDX1, CD74, GIMAP7, RPL5, ALDH1A1, BEX1, RPL31, PIK3IP1, RPS12, HINT1, PTPRC, RPS8, RPL23, RPS2, HLA-DQB1, HLA-E, RPS18, C1QTNF4, EGFL7, SHISA2, RPL12, NAP1L1, RPS3A, RPS15A, RPL10A, RPS29, RPS9, RPL26, HLA-DPA1, RPS15, HOPX, MAP3K8, SOCS1, SOCS2, RPL7, RPL21, IFITM3, CD52, RPL38, RPL11, SELL, APP, GNA15, EIF3E, CEBPB, RPS6, GBP4, BST2, CLEC7A, RPL32, RPL15, CXCR4, NPDC1, GADD45A, MMRN1, RPS5, RPS14, HLA-DRA, CLEC9A, RACK1, RPS27A, MDK, RPL9, RPLP0, RPL35A, CRHBP, EEF1A1, MLLT3, RPS4X, EEF2, RPL36, CSF3R, RPL34, RPL3, SPINK2, AVP, RPS3, AREG
Column: EMS145429-supplement-Table_S2.xlsx-a_10x_leiden_marker_genes_all-Unnamed_6
Caption: Library preparation and bioinformatics analysis are described in the supplemental methods and **Tables S2**

Genes (97): AREG, SYNGR1, CEBPB, SPINK2, RPSA, HNRNPA1, CRYGD, NAP1L1, PROM1, RPS6, RPLP0, RPS2, GAPDH, UBASH3B, NPW, RPS15, TKT, CSF3R, SPNS3, RPS3, PRSS57, CEACAM4, BTF3, LDHA, CD52, MGST1, RCSD1, RPL3, SELL, CALHM6, HINT1, CLEC11A, C1QTNF4, CD99, MAP3K8, TNFSF13B, PPA1, RPS25, RPL10A, MZB1, ISG20, RPS4X, RPL15, PTPRCAP, VAMP8, IFITM3, GYPC, RPL19, AGPAT2, HSPB1, RPS19, LDHB, RPL28, NPM1, MACROH2A1, RPS5, RPLP1, UGP2, PRDX1, HOPX, NUCB2, GLIPR1, PIK3R1, AKR1A1, RPL5, IGLL1, IFITM1, IFITM2, ARMH1, RPS14, FLT3, MIF, SMIM24, LAT2, TPM4, PRAM1, RPS9, ENO1, DYNLT5, RPL36, EGFL7, NME1, RPL14, NPDC1, RAB32, EIF4A1, RPS18, RPS8, SPARC, RPL18A, RPL35, GNA15, IMPDH2, IGFBP7, AVP, PHGDH, PLAC8
Column: EMS145429-supplement-Table_S2.xlsx-a_10x_leiden_marker_genes_all-Unnamed_7
Caption: Library preparation and bioinformatics analysis are described in the supplemental methods and **Tables S2**

Genes (90): RPL29, CNN2, TSPAN2, LYL1, LGALS1, GAPDH, SERPINB1, CP, HSH2D, CD244, CRHBP, MYB, PTTG1IP, REC8, CHST12, MBOAT7, RAB32, ANXA1, SOX4, RPL39, CSF3R, RPS21, RAB37, RHEX, ARMH1, BTF3, S100A10, CD82, FAM117A, ZNF385D, RPL18A, ITGA4, TESPA1, SLC45A3, RPL32, CLIC1, GMFG, HSD17B11, VIM, RPL19, HPGDS, ORAI3, TFPI, CAT, HPGD, CRIP1, MYADM, SELL, RPS29, DDAH2, MYCN, CD34, TAOK3, ATP2C1, MACROH2A1, VAMP8, APEX1, TAGLN2, STMP1, ETV6, RPL18, SESN3, RPS14, TKT, TPM4, RPL10, CPA3, CD69, RPLP1, UCP2, ATP8B4, PRSS57, LYSMD2, SLC10A5, IKZF2, RPS15A, RPL22, SORL1, CALCOCO2, PLAC8, CDK6, FHL1, RPS24, AHNAK, PBXIP1, SMIM24, TZMP1, RPL35A, RPS28, GATA2
Column: EMS145429-supplement-Table_S2.xlsx-a_10x_leiden_marker_genes_all-Unnamed_8
Caption: Library preparation and bioinformatics analysis are described in the supplemental methods and **Tables S2**

Genes (95): APOC1, DENND10, XK, GBGT1, CCDC112, TFR2, PDZD8, SPTBN2, KCNH2, ALAD, ST6GALNAC1, RHAG, TPM1, PNMT, NET1, CASP3, SPTA1, MTSS1, CA1, MPST, TMOD1, TRIB2, RNASE1, PLIN2, FAM124B, S100A4, TMEM14C, ITGA2B, GRTP1, KLF1, UROD, ARL4A, SEC14L2, CTNNBL1, PRKAR2B, HBS1L, CNRIP1, SLC40A1, DHRS3, EPCAM, P2RX5, FAM178B, MAP7, EPSTI1, MINPP1, PPP1R14A, CR1, PMP22, MBOAT2, GATA1, HBD, HBB, S100A6, HMBS, MPC2, SMIM10, EPOR, CSF1, APOE, DDI2, SMIM1, HES6, TNFRSF25, GSTT1, CXADR, CD40LG, ADD2, KEL, CTSL, SSX2IP, RYR3, CSF2RB, LYAR, HDHD3, PKIG, CDH1, ANK1, PCLAF, SORD, HBQ1, SACK1D, BLVRB, CA2, MYC, DLC1, REXO2, CD36, TST, FBXO7, AHSP, NECAB1, TGM2, LXN, ACAT1, LEF1
Column: EMS145429-supplement-Table_S2.xlsx-a_10x_leiden_marker_genes_all-Unnamed_9
Caption: Library preparation and bioinformatics analysis are described in the supplemental methods and **Tables S2**

Genes (98): GINS2, NAP1L1, NASP, ENO1, DCTPP1, NOLC1, FKBP11, CSF3R, PSME2, SMIM24, DUT, ATP5MC1, MCM2, PAICS, FEN1, SRM, MGST1, PPIF, MCM4, PRSS57, NME1, NME4, CDCA7, SYNGR1, CALR, MPO, LKAAEAR1, NPM3, CLDN10, EIF4EBP1, RPA3, HELLS, CDCA7L, SNRPD1, LDHA, CHEK1, NHP2, HSPD1, CLSPN, MCM5, CTSG, TUBA1B, TYMS, GYPC, CEBPA, PCNA, LMNB1, VDAC1, PKM, GGH, NPW, PCLAF, MCM3, CDK4, MYC, C1QTNF4, SNRPB, CEBPD, RAN, SPARC, DNMT1, MCM6, MRPL12, TPI1, FABP5, UNG, VAMP8, CLEC11A, PPA1, GAPDH, RANBP1, MCM7, YBX1, PRDX1, PHGDH, MIF, IGLL1, CD48, TNFSF13B, RNASE2, PA2G4, IGFBP7, DHFR, H2AZ1, GSTP1, HSPE1, STMN1, RAB32, NUCLEOLIN, NUCB2, CEACAM4, CDT1, POLD2, C1QBP, RMI2, CENPH, PPIA, MRPS26
Column: EMS145429-supplement-Table_S2.xlsx-a_10x_leiden_marker_genes_all-Unnamed_10
Caption: Library preparation and bioinformatics analysis are described in the supplemental methods and **Tables S2**

Genes (92): MDK, CPPED1, RPS10, PLXDC2, RPL26, RPS27, RPL36A, H1-10, RPL11, RPS21, RPS24, MYCN, SELP, EEF1B2, RPS4X, RGS18, RPL10, RPL38, JUND, MED12L, MLLT3, PBX1, RPS12, RPS23, H1-0, VWF, PHLDB2, ZBTB20, RPL19, RPL37, RPL12, FAM117A, FCER1A, RPL7A, COMMD6, ETS2, ZNF385D, GATA2, PGAP4, FXYD5, PCDH9, CRHBP, SLC10A5, RPL22, ELMO1, RPL5, RPL10A, RPS7, RPL6, ST6GAL2, SLC40A1, RPL30, MARCKSL1, RPL29, RPL39, TIMP3, LYL1, RPS3, RPL35A, RPL13, RPL32, RNF130, SERPINB1, SLC1A6, RPS15A, RPS27A, RPS14, RPS13, ATP6V0A2, MACROH2A1, RPS8, ADRA2A, FAU, RPS3A, SYPL1, PFDN5, RPL34, IGSF10, RPS5, NACA, RPS29, RPS28, TESPA1, CKB, CYTL1, RPS18, FTL, PRKACB, RPL24, MYCT1, CLU, RPL18
Column: EMS145429-supplement-Table_S2.xlsx-a_10x_leiden_marker_genes_all-Unnamed_11
Caption: Library preparation and bioinformatics analysis are described in the supplemental methods and **Tables S2**

Genes (96): PFDN5, RPL13, RPS27A, RPL18A, COMMD6, RPL7A, RPL5, GIMAP1, EEF1A1, RPS4Y1, RPL10A, RPL34, RPSA, RPL19, CD37, RACK1, AVP, RPS6, GAPDH, S100A10, ARHGDIB, RPS19, RPS3A, RPS5, RPL30, NACA, SMIM24, RPS21, GIMAP7, RPL3, FXYD5, HINT1, RPL29, CD99, BTF3, MDK, GMFG, RPL39, HLA-DPA1, SERPINB1, RPS3, HLA-DPB1, RPL41, CD52, RPLP0, RPL18, ARMH1, RPS14, RPS13, RPS7, EEF1B2, FAU, VIM, RPL11, RPL14, RPS18, RPL35A, RPS24, EGFL7, RPS12, CRHBP, ATP5MC2, PTPRCAP, LAG3, RPL28, RPS8, RPL32, RPS23, CD74, RPS15A, RPL24, RPS2, RPL12, RPS25, RPS9, PRSS57, PTMS, NPDC1, RPL10, RPS26, RPL8, SPINK2, RPL6, RPL37, RPLP1, RPL36, RPS28, RPL26, AKR1C3, SELL, RPS4X, HOPX, RPS15, RPL22, C1QTNF4, TPT1
Column: EMS145429-supplement-Table_S2.xlsx-a_10x_leiden_marker_genes_all-Unnamed_12
Caption: Library preparation and bioinformatics analysis are described in the supplemental methods and **Tables S2**

Genes (94): SH3BGRL, ZNF385D, TPSAB1, PBX1, DEPTOR, SLC39A3, ITGA4, SOX4, TLN1, ATP6V0A2, HPGDS, FAM117A, RPL10, PDZD8, RNF130, NAA38, ZMYND8, SOD2, RPS28, CSF2RB, NLK, SVOPL, DDAH2, RPL19, HBD, PKIG, GMPR, NMT2, CDKN1C, ELMO1, SLC40A1, RAB37, EIF2AK1, RPL29, GATA1, NT5M, PLXDC2, IGSF10, PPP3R1, SLC10A5, ZBTB16, SERPINB1, RPL7A, ITGAE, ZEB2, BMP2K, NME8, CPA3, RPS24, KRT1, SLC45A3, CYTL1, RHEX, CPPED1, HPGD, LYL1, SESN3, GPX1, PSTPIP2, PLEK, CD84, MYCN, CTNNBL1, MED12L, COX6B1, CDK6, IKZF2, IL33R, CNRIP1, TNFAIP8, ZBTB20, STMP1, MRPL52, SLC27A2, ETS2, MARCKSL1, TESPA1, MPP1, MINPP1, EMID1, TFR2, FCER1A, CLIC1, MYB, TIMP3, CD82, EREG, TZMP1, GATA2, PHACTR4, SNX5, RPL6, PTPN6, NFE2
Column: EMS145429-supplement-Table_S2.xlsx-a_10x_leiden_marker_genes_all-Unnamed_13
Caption: Library preparation and bioinformatics analysis are described in the supplemental methods and **Tables S2**

Genes (100): CDCA5, NUSAP1, TMEM106C, CDC45, NCAPG, DHFR, MCM5, ITGA2B, CENPW, CDK1, CENPH, CHEK1, SKA3, CCNA2, POLE2, LIG1, UNG, GINS2, RMI2, CKS1B, CHAF1A, EXO1, WDR76, PCNA, NCAPH, CCNB2, BIRC5, CLSPN, DTL, RFC5, DSCC1, MCM4, MCM7, POLA2, CDC6, RANBP1, ASF1B, PPP1R14A, UBE2C, UBE2T, H2AZ1, POC1A, RAD51AP1, FEN1, RFC4, PCLAF, MAD2L1, SLC29A1, SMC2, CENPU, HELLS, DNMT1, DNAJC9, TYMS, FAM111B, SPC24, BRCA1, ASPM, RFC3, KLF1, HBD, FANCD2, CENPK, PRC1, CDT1, TIMELESS, KIF15, MYBL2, RRM2, TOP2A, GMNN, E2F1, DUT, CENPM, DTYMK, GATA1, RNASEH2A, TEDC2, XRCC2, MCM6, MCM3, ZWINT, PKMYT1, FANCI, CNRIP1, ORC6, MCM2, ESCO2, SPC25, RAD51, CDCA8, GGH, TK1, AUNIP, TUBA1B, MND1, DIAPH3, ATAD5, RRM1, MCM10
Column: EMS145429-supplement-Table_S2.xlsx-a_10x_leiden_marker_genes_all-Unnamed_14
Caption: Library preparation and bioinformatics analysis are described in the supplemental methods and **Tables S2**

Genes (89): MT-ND2, SRRM2, MT-ND5, NFKBIZ, MT-ND4L, EREG, OGT, MBNL1, MT-ND1, PTPRC, GOLGA8A, H3-3B, HNRNPA2B1, GLS, ITGAV, RSRP1, PRRC2C, SMCHD1, CSF3R, VMP1, UPF2, MAT2A, N4BP2L2, DDX5, DDX17, MCTP2, SAT1, MT-ND3, MT-ND4, ZFP36L2, ZRANB2, PNN, TP53INP1, MT-CYB, MT-ATP8, JUND, SRSF11, MT-ATP6, SFPQ, PIK3R1, ANKRD36, SLC2A3, ATP8B4, SFTPC, HNRNPA3, MT-ND6, SPAG9, PNISR, PABPN1, RBM39, USP15, CELF2, CDK6, BTAF1, MT-CO2, RERE, ANKRD28, PKN2, RNPC3, FUS, HNRNPH1, NKTR, SYTL3, TRA2B, RICTOR, SF1, HNRNPU, ANKRD36C, MSI2, PRP4K, SON, CCNL1, CHD9, CD109, ARGLU1, FNIP1, MDM4, SLC38A2, RBM25, TAF1D, LRRFIP1, LUC7L3, MT-CO1, MT-CO3, WSB1, SOX4, MACF1, CHD2, JMJD1C
Column: EMS145429-supplement-Table_S2.xlsx-a_10x_leiden_marker_genes_all-Unnamed_15
Caption: Library preparation and bioinformatics analysis are described in the supplemental methods and **Tables S2**

Genes (95): P2RY2, AZU1, RAB20, CPD, TUBA1B, TRH, SLPI, SIPA1L2, LGALS1, CSTA, GPT2, LRG1, MS4A4A, MCM4, FNDC3B, SLC1A3, CEACAM4, SERPINB10, PCLAF, TLR2, ABHD17C, CD48, HRH2, NME1, ELANE, KBTBD11, PXK, LYZ, DENND3, BRI3BP, HAL, PLAC8, NPW, MGST1, MNDA, FKBP11, C1QTNF4, RANBP1, CDCA7, STAR, TSPOAP1, LYST, ACSL1, FABP5, F13A1, NKG7, CLMB, EMILIN2, CEBPD, PPIB, HOMER3, CALR, CITED4, PDIA4, TYMS, TESC, PLD1, MPO, MS4A3, IGFBP2, CTSG, IGLL1, VAMP8, P4HB, FAM107B, RAB32, UGT3A2, SERPINB8, CST7, H2AZ1, AGTRAP, FCGR1A, MCM6, TOP1MT, KCNE5, TNFSF13B, TLR4, PPIF, PRTN3, PLPPR3, CFD, RNASE2, PRSS57, GAPDH, CEBPA, RNASE3, CLEC12A, RAB27A, SDF2L1, SUCNR1, JDP2, DENND10, HGF, SPON2, HBEGF
Column: EMS145429-supplement-Table_S2.xlsx-a_10x_leiden_marker_genes_all-Unnamed_16
Caption: Library preparation and bioinformatics analysis are described in the supplemental methods and **Tables S2**

Genes (100): WDR76, UBE2T, GINS2, RRM2, FAM111B, KIF23, KIF15, FEN1, HELLS, BIRC5, NCAPG, GTSE1, RAD54L, CCNA2, CDKN3, NUSAP1, CENPW, SPC25, CENPH, E2F2, CEP55, SHCBP1, PSMC3IP, PCNA, KIF2C, DIAPH3, CLSPN, RRM1, AURKB, ASF1B, ZWINT, CDCA5, CDK1, MND1, CDCA2, SKA3, TYMS, LIG1, GMNN, NCAPH, FANCI, TK1, E2F8, TPX2, CKS1B, BRCA2, DLGAP5, HJURP, STMN1, MKI67, CDC45, CDCA8, TCF19, UBE2C, RAD51, H2AZ1, PCLAF, CENPM, PRC1, RAD51AP1, BUB1B, NDC80, SMC2, CIP2A, CDC6, MCM10, ASPM, FANCD2, CDCA3, CDT1, CHEK1, MCM7, SPC24, RMI2, GGH, KIFC1, FOXM1, ESCO2, H3C8, TOP2A, SGO1, CKAP2L, DHFR, TUBB, XRCC2, PKMYT1, CENPN, NUF2, ATAD5, TUBA1B, KIF11, MCM4, MELK, POLQ, MYBL2, CHAF1A, DTL, BRCA1, E2F1, ORC6
Column: EMS145429-supplement-Table_S2.xlsx-a_10x_leiden_marker_genes_all-Unnamed_17
Caption: Library preparation and bioinformatics analysis are described in the supplemental methods and **Tables S2**

Genes (97): SACK1A, DHRS9, ANGPT2, RHBDD2, IL4, TENT5A, ADCYAP1, STAR, TPSAB1, IL5RA, CHPT1, PLD1, HPGD, ENTHD1, SYNGR2, CALR, CDK15, IKZF2, MYDGF, CSF1, MS4A3, RASGRP3, CLEC12A, HPGDS, ALOX5AP, NT5DC2, DTWD2, GRAP2, FCER1A, MITF, NTRK1, PRG2, MS4A2, CTXN1, EXD3, ERN1, TPSD1, IL33R, SRGN, SLC24A3, PPIB, RNF130, CNKSR3, DNALI1, S100A6, BACE2, NIBAN1, ZDHHC19, S100A4, SLC45A3, RNASE3, ENPP3, PMP22, VAT1, COTL1, NDFIP2, ASRGL1, LGALS1, SEC61G, PLIN2, HDC, TLDC2, FAM178B, WSCD2, CLC, P4HB, GLUL, KCNH2, CD63, SSR4, SACK1F, CNRIP1, GATA2, FBXO7, EPX, CSF2RB, FOXJ1, LMO4, RHEX, SSR3, SEC61B, CPA3, TPSG1, PCLAF, FAM81B, KIT, ZMYND10, CCNA1, EREG, RNASE2, SNX5, APOC1, SIGLEC10, AFF2, CEBPE, UGT2B11, GATA1
Column: EMS145429-supplement-Table_S2.xlsx-a_10x_leiden_marker_genes_all-Unnamed_18
Caption: Library preparation and bioinformatics analysis are described in the supplemental methods and **Tables S2**

Genes (95): MME, EVL, TP53I11, MTURN, JUND, PRSS3, LRRFIP1, ITM2C, SCN3A, H3-3B, UBC, GNAS, EPHB6, CRIP1, ACY3, CD74, CD52, NCALD, LTB, ATP2B1, TSC22D1, NPTX2, RAB11FIP1, ATP5F1E, PRSS1, CLNK, CXXC5, DPYSL3, PBXIP1, CNIH2, EMP1, ARPC3, MT-ND3, TMSB4X, TAGLN2, EMP3, CD99, CDKN2D, PRMT2, DNTT, GNAI2, RAB31, CYBA, TMSB10, TSPAN2, ARHGEF40, YWHAZ, PNRC1, PACSIN1, SARAF, JCHAIN, KLF6, LMNA, TNFAIP2, CDC42, CYTH4, TPT1, TPPP3, HLA-DRA, B2M, HOXA9, DBI, MYADM, CRIP2, SPINK2, TYROBP, TGFB1, ARL4C, DDX17, AHNAK, NKG7, LST1, MZB1, MEF2C, BCO2, SH3BGRL3, CORO1A, FOXN3, DPF1, TLE5, N4BP2, ANXA1, BASP1, TNFRSF4, SPNS3, VIM, CALM1, H3-3A, HCST, TNFRSF18, CD44, ACTG1, LGMN, HOPX, CARD19
Column: EMS145429-supplement-Table_S2.xlsx-a_10x_leiden_marker_genes_all-Unnamed_19
Caption: Library preparation and bioinformatics analysis are described in the supplemental methods and **Tables S2**

Genes (100): CDCA3, CDKN3, TROAP, PRC1, GGH, CCNB2, BUB1, AURKB, PTTG1, MKI67, KIF20A, OIP5, DEPDC1B, CENPN, CEP55, CDC20, CKAP2L, KIF20B, CDCA2, NCAPD2, PCLAF, CIT, SMC2, HJURP, RUMY2, CENPA, RTKN2, APOBEC3B, CDCA5, KIFC1, SKA1, ZWINT, CCNF, CDK1, ASPM, KNSTRN, SKA3, TTK, AURKA, GAS2L3, PBK, NEK2, LMNB1, KIF11, DEPDC1, KIF2C, CENPF, HMMR, NUSAP1, PSRC1, SPAG5, CCNA2, SPC25, PARPBP, HMGN2, NCAPG, NDC80, PIF1, GTSE1, UBE2C, KIF14, FOXM1, KNL1, SGO1, BUB1B, BIRC5, HMGB1, TPX2, TOP2A, PRR11, DIAPH3, DLGAP5, HMGB2, CDC25B, SPC24, KIF18B, KIF23, NCAPH, ARHGAP11A, RDM1, KIF4A, CDC25C, SPDL1, NUF2, PLK1, RUMY4, RACGAP1, SGO2, KIF15, CENPW, CENPE, CDCA8, PIMREG, TUBB4B, CKS1B, MND1, INCENP, CCNB1, SAPCD2, MAD2L1
Column: EMS145429-supplement-Table_S2.xlsx-a_10x_leiden_marker_genes_all-Unnamed_20
Caption: Library preparation and bioinformatics analysis are described in the supplemental methods and **Tables S2**

Genes (96): IL10RA, MAFB, SAMHD1, FCGR2A, ADAP2, LILRA3, SCIMP, GPBAR1, PLBD1, LRRC25, S100A8, FPR1, MEFV, PID1, LGALS2, CXCL16, LRRK2, ITGAX, CYP1B1, NRG1, HK3, RASSF4, CYP27A1, CEBPD, IL1RN, C5AR1, CCR1, FGD2, CLEC10A, OSCAR, FGR, LGALS3, CD93, MTMR11, CD68, RBP7, FCGR3A, SLC7A7, CD1D, HMOX1, TGFBI, CD163, SIGLEC7, CSTA, MNDA, IGSF6, KCTD12, AQP9, CSF1R, GIMAP4, CD14, CES1, PLA2G7, S100A9, FCER1G, CD300LB, LILRA6, G0S2, CD86, CLEC7A, MARCO, MPEG1, MS4A6A, RETN, NCF2, ENTPD1, S100A12, APOBEC3A, CTSH, CLEC4E, SIRPB1, LILRA5, SLC15A3, MS4A7, VCAN, SERPINA1, LILRB1, CLEC4D, FCAR, CYBB, TLR8, CD300E, ALOX5, SLC11A1, ASGR2, CDA, LRP1, IFI30, SLC8A1, FCN1, PILRA, TREM1, CD4, LILRB2, FGL2, IL1R2
Column: EMS145429-supplement-Table_S2.xlsx-a_10x_leiden_marker_genes_all-Unnamed_21
Caption: Library preparation and bioinformatics analysis are described in the supplemental methods and **Tables S2**

Genes (96): PPP1R15A, CXCL3, NFKBIA, PLK2, RHOB, JUNB, SOD1, DUSP2, IER5, HSPA5, AVP, HERPUD1, HSPA1A, CRHBP, STIP1, ZFP36, CLK1, BST2, CGAS, TM4SF1, ATF3, DNAJB6, CACYBP, HSPA8, IER3, BAG3, RGS2, BTG2, SOCS3, DNAJB4, DNAJB1, SOD2, UBB, PMAIP1, XBP1, SELL, CLEC2B, HSPB1, SOCS2, DYNLL1, HSPA6, IFI44L, MLLT3, PRDX1, ADM, BIRC3, CDKN1A, MRPL18, HSPD1, RND1, DOK2, ARC, UBC, TSC22D1, EIF5, HSPH1, HSPE1, EGLN3, IL1B, CXCL8, CCT4, EIF4A2, CD83, PGF, SERPINH1, GPBP1, IFITM3, TNFSF10, CD69, TCP1, NR4A1, TCEAL9, IFI6, FKBP4, TCEAL7, CD164, HSP90AA1, CKS2, ZFAND2A, MDK, AHSA1, HSPA1B, CXCL2, HSP90AB1, DNAJA4, TRH, PTGS2, FTL, DNAJA1, DEPP1, GADD45B, RPL31, PTGES3, HLA-DQA2, CHORDC1, MLKL
Column: EMS145429-supplement-Table_S2.xlsx-a_10x_leiden_marker_genes_all-Unnamed_22
Caption: Library preparation and bioinformatics analysis are described in the supplemental methods and **Tables S2**

Genes (99): CLSPN, BIRC5, ITGB3, TTC27, LCN2, GJA4, MT1E, MCM10, ARHGAP6, SLC18A2, CCND1, TRPC6, LY6G6F, LTBP1, SPX, SLC44A1, RTN1, ACTN1, ITGA2B, PROS1, WFDC1, PDLIM1, ENDOD1, TK1, GP9, GNAZ, APOBEC3B, SELP, CENPM, TMSB15A, CMTM5, TUBB1, SLA2, RASGRP3, PPIF, GP6, TMEM40, MKI67, RBPMS2, CDC20, CR1L, ABCC3, TNNT1, EXOC3L2, KAZN, EFNB2, DMTN, NEXN, HPSE, DSCC1, PPBP, ASF1B, FEN1, PF4, MYBL2, CKAP2L, ITPKA, COL2A1, GP1BA, CCNB2, AKAP19, PRKAR2B, PRTFDC1, RRM2, VWF, TREML1, NRGN, ESAM, CDKN3, UBE2C, OLFM3, PTGER3, MPIG6B, CDC6, DKK1, GATA1, CLEC2L, C3orf52, UBE2T, FCGR2A, FYB1, NFIB, TEAD4, ZWINT, LGALSL, SPTB, ALOX12, STRIP2, CCDC68, CLEC1B, PLEK, KALRN, RAB27B, PBK, LAT, PPP1R14A, RGS18, CAMK1, MYLK
Column: EMS145429-supplement-Table_S2.xlsx-a_10x_leiden_marker_genes_all-Unnamed_23
Caption: Library preparation and bioinformatics analysis are described in the supplemental methods and **Tables S2**

Genes (97): H2AZ1, C1orf56, RPL6, RPS11, LRRC75A, AREG, RPS8, CSF1, RPL14, HNRNPR, HNRNPAB, ELANE, ARGLU1, HSPE1, SERBP1, RPS25, MT-ATP6, IGFBP5, BIRC5, EIF5A, PFN1, OR13G1, H2AZ2, GADD45A, HMGN2, HSP90B1, RPL24, AZU1, CNRIP1, EEF1B2, PPIA, HMGB1, TPM3, NASP, TMPO, HNRNPD, HSP90AB1, MFAP5, SET, DEK, MPO, HBD, EREG, PTMA, HSPD1, TMEM200C, TOP2A, DCN, FTH1, YBX1, YWHAE, NUCB2, HNRNPA2B1, DUT, CENPF, RPL23, PRKAR2B, HOXD11, HMGB2, MT-CO2, BLVRB, EIF5B, MAP3K8, PCLAF, FOSL2, RPLP0, RPLP1, COL3A1, APOC1, PLIN2, SRGN, ANP32B, COL1A2, RPL22L1, PA2G4, CALR, HSP90AA1, RPS26, STMN1, PRTN3, TUBA1B, ACMSD, RPSA, TMSB10, SOCS3, SFRP2, KCNB2, HNRNPH1, CEBPB, NUCKS1, CA1, TYMS, HBB, NUCLEOLIN, RPL8, TAF1D, NPM1
Column: EMS145429-supplement-Table_S2.xlsx-a_10x_leiden_marker_genes_all-Unnamed_24
Caption: Library preparation and bioinformatics analysis are described in the supplemental methods and **Tables S2**

Genes (94): MS4A6A, PNOC, MS4A1, LILRA4, CLEC4A, TYROBP, GZMB, SERPINF1, IRF4, RUNX2, PRF1, CYTH4, TLR7, SEL1L3, UPK3A, CD3E, TMSB10, ADAM19, GNLY, TNFRSF17, ACY3, FGD2, LGMN, CCR6, ATP10A, CLEC4C, FBP1, IRF7, BLNK, CORO1A, LAMP5, RAB11FIP1, GAS6, FCRLA, SCPEP1, RASD1, GPR18, GPX1, PLP2, RORC, SIT1, PIK3AP1, PPM1J, RUBCNL, KCNC3, CD2, FXYD7, ITGB7, TIFAB, CD180, LGALS1, HLA-DMB, TNFRSF18, SLC4A3, LSP1, CTSH, TTN, NCF1, BTLA, TNNI2, LDLRAD4, KIF17, CCDC50, TMSB4X, SAMHD1, SCT, SMPD3, SP140, RUNX3, ACTG1, SPIB, PLD4, RNASE6, GPR183, S100B, FAM177B, LILRB4, IRF8, CYBB, CD74, SHD, PTCRA, GPR65, LPXN, TLR10, MYCL, LY86, CD86, MS4A4A, NKG7, NIBAN3, ADGRD1, JCHAIN, ADGRG5
Column: EMS145429-supplement-Table_S2.xlsx-a_10x_leiden_marker_genes_all-Unnamed_25
Caption: Library preparation and bioinformatics analysis are described in the supplemental methods and **Tables S2**

Genes (88): CCL4, ARL4C, TPRG1, EOMES, CD8B, BCL11B, S1PR5, FASLG, TIGIT, CD160, KLRF1, GZMA, FGFBP2, SPOCK2, IL32, CD48, IFNG, CLIC3, CCL3, SLFN12L, PTGDS, CD8A, KIR2DL1, CD3G, GZMB, SH2D1B, MYBL1, PYHIN1, DTHD1, KLRB1, GIMAP4, KIR3DL2, ZAP70, B2M, CD2, SLC1A7, KIR3DL1, NCAM1, CD247, TGFBR3, THEMIS, TRAT1, FCRL6, LCK, IKZF3, IL10RA, GNLY, CD96, KLRC4, CD3E, TBX21, CST7, PTGDR, SAMD3, IL18RAP, PDZD4, KLRD1, XCL2, CD27, IL2RB, ZBP1, JAKMIP1, CD3D, ETS1, SP140, SLAMF7, CAMK4, ITK, GPR65, FCRL3, FAM107B, GZMH, CCL5, IL7R, GZMM, FCGR3A, FEZ1, SYNE2, SIRPG, KLRC2, GZMK, RORA, KLRC1, TTC16, CD6, CD226, CD5, PRF1
Column: EMS145429-supplement-Table_S2.xlsx-a_10x_leiden_marker_genes_all-Unnamed_26
Caption: Library preparation and bioinformatics analysis are described in the supplemental methods and **Tables S2**

Genes (97): COL4A1, ADIRF, TCIM, PALMD, GNG12, NPR1, MMRN2, TGFBR3, CDH5, RHOJ, KDR, IL33, PDGFB, SOX17, IGFBP4, NES, RBP1, CAVIN3, KANK3, C7, RND3, EMP2, SPARCL1, FERMT2, CCL14, ECSCR, PLPP3, TMEM47, BGN, FAM107A, SELE, POSTN, LRRC32, ARHGEF15, RAMP2, CDH13, RAPGEF5, SULF1, LYVE1, NRN1, GPR4, LIFR, ADGRL4, SNCG, IL32, S100A16, SLCO2A1, MGP, EFEMP1, CX3CL1, LAMA4, CPE, PPARG, KITLG, CRTAC1, ADAMTS9, NR2F2, STC1, IGFBP5, TM4SF18, LDB2, DOCK9, COL4A2, ESM1, PTPRG, IGF2, STAB2, PTPRB, CLEC14A, TJP1, NNMT, WLS, TFF3, PDLIM3, VCAM1, NUPR1, TMEM233, ADGRF5, MEDAG, PLVAP, ADAMTS4, TBX3, EDNRB, HSPA12B, CDH11, ACVRL1, MCAM, NR2F1, BCAR1, IFI27, KIAA1217, GPRC5A, CDC42EP1, PCDH1, RAMP3, FABP4, SASH1
Column: EMS145429-supplement-Table_S2.xlsx-a_10x_leiden_marker_genes_all-Unnamed_27
Caption: Library preparation and bioinformatics analysis are described in the supplemental methods and **Tables S2**

Paper: PMC7612845 (part 4 of 4)
